Paper: PMC11988640
Source: Rummagene, which extracts columns of genes from supplementary tables. Genes are given as human symbols even where the study used another organism, and not in the table's order.

Column: ijms-26-02961.nxml-Table_2-Gene; ijms-26-02961.nxml-Table_3-Gene; ijms-26-02961.nxml-Table_5-Gene
Genes (10): PLK1 GFPT2 MIEF2 NOTCH1 TNK1 FLII DRG2 GPIHBP1 DYRK2 TOP1MT

Column: ijms-26-02961.nxml-Table_4-Gene
Genes (6): FLII DRG2 TOP1MT PLK1 GPIHBP1 NOTCH1
